Source: Rummagene, which extracts columns of genes from supplementary tables. Genes are given as human symbols even where the study used another organism, and not in the table's order.

Genes (28): CCDC39, CCDC40, CEP104, CFAP298, CIROZ, DNAAF1, DNAAF2, DNAAF3, DNAAF5, DNAH1, DNAH11, DNAH5, DNAH6, DNAH8, DNAI1, DNAI2, DRC1, DRC2, HYDIN, NME8, ODAD1, ODAD2, OFD1, RSPH1, RSPH4A, RSPH9, SPAG1, ZMYND10
Column: jcm-10-05102.nxml--Variant

Genes (11): CCDC39, CCDC40, CEP104, CIROZ, DNAAF3, DNAH11, DNAH5, DNAH8, DRC1, EP400, HYDIN
Column: jcm-10-05102.nxml--First

Genes (9): CCDC39, CCDC40, CEP104, CIROZ, DNAH11, DNAH5, DNAH8, DRC1, HYDIN
Column: jcm-10-05102.nxml--Second

Paper: PMC8584573
